Source: Rummagene, which extracts columns of genes from supplementary tables. Genes are given as human symbols even where the study used another organism, and not in the table's order.

Genes (10): SUPT20H, C4A, C3, C2, C7, C5, C12orf57, C9, PLAC8, C6
Column: animals-14-02244.nxml-Table_4-Dog; animals-14-02244.nxml-Table_5-Unnamed_0

Genes (9): C6, C12orf57, PLAC8, SUPT20H, C9, C7, C4A, C3, C2
Column: animals-14-02244.nxml-Table_6-DOG

Paper: PMC11310949
